Paper: PMC7670303
Gene lists read by software from the paper's tables and supplementary files (Rummagene). Names were converted to human gene symbols, whatever the organism studied; row order is not kept.

Column: EFS2-18-e06303.nxml--RS
Caption: SKSIESSECHUK
Genes (5): UCK2, SI, STS, DKK1, C4B
